Source: Rummagene, which extracts columns of genes from supplementary tables. Genes are given as human symbols even where the study used another organism, and not in the table's order.

Genes (52): GCH1, NT5C3A, IFI35, CASP4, FLRT2, CCL5, LIPG, ISG20, MX2, OAS2, IFIT2, P2RY14, ATP10A, MX1, TREX1, CFB, ARMCX6, RIGI, OAS3, RSAD2, IL6, NMI, SLFN5, PARP9, TAP1, IFIT3, GBP6, USP18, PARP11, ZBP1, IFIT1, SLC7A2, TNFSF10, CD274, STAT2, MOV10, IL1RN, PARP14, UBE2L6, CXCL11, CD40, IL15RA, IFI44, GBP2, IL18BP, MLKL, CCL8, BATF2, IRF7, IRF1, STAT1, IFIH1
Column: pbio.3003294.s008.xlsx-Fig_6H-Unnamed_1

Paper: PMC12316392
